Paper: PMC12630041
Gene lists read by software from the paper's tables and supplementary files (Rummagene). Names were converted to human gene symbols, whatever the organism studied; row order is not kept.

Column: main.nxml-Table_1-Gene_ID
Genes (10): CCL20, CCL25, CCL28, CD274, IL12B, IL18R1, IL7, LTA, TNFRSF9, VEGFA

Column: main.nxml-Table_1-Wilcoxon
Genes (12): CCL23, CXCL1, CXCL11, CXCL6, CXCL8, EIF4EBP1, GDNF, HGF, IL7, LTA, TGFB1, VEGFA

Column: main.nxml-Table_2-Gene
Genes (6): HK2, IL1B, IL6, MTOR, PFKP, TNF

Column: main.nxml-Table_3-Gene
Genes (8): CAMP, CHIT1, HPRT1, LAMP1, LGALS3, NOS2, PFKP, SETD7
